Paper: PMC11381517
Gene lists read by software from the paper's tables and supplementary files (Rummagene). Names were converted to human gene symbols, whatever the organism studied; row order is not kept.

Column: 41467_2024_52252_MOESM6_ESM.xlsx-Figure_7K-Unnamed_1
Genes (32): ARG1, BACH2, BATF, CCR7, CCR9, FHL2, FOSB, GATA3, ICOS, ID3, IL13, IL17RB, IL2RA, IL33R, IL5, IL7R, ITGA4, ITGB7, KLRG1, MAF, MPP7, MYB, NR4A2, PDCD1, PTGDR2, RORA, RUNX1, S1PR1, TCF7, TOX, ZEB1, ZEB2
